Source: Rummagene, which extracts columns of genes from supplementary tables. Genes are given as human symbols even where the study used another organism, and not in the table's order.

Genes (6): C4A, C6, C3, C7, C5, C2
Column: nihms693086.nxml--ISNCSCI; nihms693086.nxml--Unnamed_12
Caption: Seventeen participants with SCI (age=52.5±15.1 years, 2 female; **Table 1**)  Spinal cord Injury participantsC5C3C6C4C7C2

Genes (7): SLC25A5, C2, C3, C5, C7, C6, CD4
Column: nihms693086.nxml--ISNCSCI_Sensory_Light_Touch
Caption: Seventeen participants with SCI (age=52.5±15.1 years, 2 female; **Table 1**)  Spinal cord Injury participantsC5C3C6C4C7C2

Genes (7): SLC25A5, CD4, C3, C4A, C5, C2, C6
Column: nihms693086.nxml--ISNCSCI_Sensory_pin_prick
Caption: Seventeen participants with SCI (age=52.5±15.1 years, 2 female; **Table 1**)  Spinal cord Injury participantsC5C3C6C4C7C2

Genes (7): C4A, C3, C7, SLC25A5, C6, C2, C5
Column: nihms693086.nxml--Unnamed_11
Caption: Seventeen participants with SCI (age=52.5±15.1 years, 2 female; **Table 1**)  Spinal cord Injury participantsC5C3C6C4C7C2

Paper: PMC5558198
